Paper: PMC10302540 (part 1 of 19)
Gene lists read by software from the paper's tables and supplementary files (Rummagene). Names were converted to human gene symbols, whatever the organism studied; row order is not kept.

Column: mmc12.xlsx-G1_Negative-Names_of_the_transcripts_with_Gi1_-0_02
Caption: Table S12
Genes (344): ABTB2, ACP5, ACTBL2, ADAMTS14, ADCY8, ADGRF4, AHNAK2, ALDH3B1, ALOX15B, ALOX5, ANKRD22, APOC1, APOC2, AQP9, ARHGAP36, ARSI, ASPHD1, B3GNT3, BAIAP3, BEAN1, BIRC7, BNC1, BRINP2, C19orf33, C1QL2, C1orf116, C2CD4A, C2CD4B, C3, CACNG4, CAMK2N1, CARD11, CATSPER1, CBLN1, CCL13, CCL17, CCL18, CCL19, CCL20, CCL22, CCNA1, CD164L2, CD177, CD1A, CD1B, CD1C, CD1E, CD207, CD55, CD70, CD79A, CDH11, CDH22, CDH3, CDH4, CDKN2A, CDSN, CEACAM6, CFB, CHI3L1, CHIT1, CITED1, CLDN1, CLDN10, CLDN16, CLDN2, COL10A1, COL11A1, COL1A1, COL7A1, COL8A2, COMP, CPA3, CPNE4, CREB5, CRLF1, CRLF2, CSF2, CST1, CST2, CST5, CST6, CTHRC1, CTLA4, CTSE, CTSH, CTXN1, CXCL13, CXCL14, CXCL17, CXCL2, CXCL5, CXCL8, CYP1B1, CYP2S1, CYSLTR2, DCSTAMP, DHDH, DHRS9, DMBX1, DOK7, DPP4, DSC3, DTX4, DUSP5, EBI3, ELF3, ELFN2, ENTPD2, EPHA10, EPHB3, EPHX3, EREG, ESPN, ETV7, EVA1A, FAM178B, FAM20A, FAP, FAXC, FCER1A, FCHO1, FGFBP1, FIBCD1, FN1, FOXQ1, FRMD5, FUT3, FXYD3, G0S2, GABRB2, GALNT5, GAP43, GDF15, GJB3, GJB4, GLDN, GNLY, GOLGA7B, GOLT1A, GPR87, GRHL3, GRM4, GSDMA, HCN4, HES2, HK3, HLA-DOA, HLA-DOB, HLA-DQA1, HLA-DQA2, HLA-DQB2, HLA-G, HMGA2, HOXD1, HPCAL4, ICAM1, ICAM4, ICAM5, IFNE, IGFBP6, IGFL2, IGSF1, IL1RAP, IL33R, IL36RN, INAVA, ITGA2, IVL, JAK3, JCHAIN, KCNJ2, KCNN4, KCNQ3, KCP, KLHDC7B, KLK10, KLK11, KLK12, KLK6, KLK7, KRT13, KRT15, KRT16, KRT17, KRT19, KRT6A, KRT80, LAMB3, LAMP5, LCN2, LCN6, LEMD1, LGALS3, LIPH, LPAR5, LRG1, LTB, LUM, LY6G6C, LYZ, MACC1, MAMLD1, MARCO, MCEMP1, MDK, MET, MFAP2, MGAT3, MISP, MMP11, MMP12, MMP16, MMP7, MMP9, MRC2, MTCL3, MUC1, MUC16, MUC21, MXRA8, MYBPH, MYO1G, NAPSA, NECTIN4, NELL2, NFE2L3, NGEF, NMU, NOD1, OLR1, OR4D10, OSCAR, P2RY6, PCSK1N, PDE4C, PDE5A, PDLIM4, PDZK1IP1, PERM1, PHACTR3, PHYHIP, PKP2, PLAU, PLAUR, PLCD3, PLEKHA6, PLEKHN1, PLXNC1, PNPLA5, PODNL1, PPP1R1B, PRMT8, PROS1, PRR15, PRSS1, PRSS3, PSG1, PSG8, PTPRE, QPCT, RAB27B, RAC2, RAMP1, RASD2, RASGRF1, RDH5, REN, RETN, RGS4, RNF183, RSPO4, RTL4, RUNX1, RUNX2, RXRG, RYR1, S100A4, S100B, SAA1, SCEL, SDK1, SDR16C5, SERPINA1, SEZ6L2, SFN, SFRP2, SFTPB, SIGLEC15, SIGLEC6, SLC27A6, SLC34A2, SLC6A14, SLC6A20, SLCO4A1, SLPI, SOX11, SPOCD1, SPOCK2, SPTBN2, ST6GALNAC5, STAC, STMN2, STRA6, SULT2B1, SYN1, SYNDIG1L, SYT1, SYT12, SYTL5, TACSTD2, TGM1, TIMP1, TINCR, TM4SF4, TMC8, TMEM100, TMEM130, TMEM163, TMEM184A, TMEM59L, TMEM92, TMPRSS4, TMPRSS6, TMT1B, TNC, TNFRSF18, TNFSF11, TNFSF9, TP63, TPSAB1, TPSB2, TREM1, TRIM29, TRPC5, TUBB3, UNC5CL, VCAN, VGLL1, VTCN1, WNT10A, XDH, XKRX, ZCCHC12

Column: mmc12.xlsx-G1_Positive-Names_of_the_transcripts_with_Gi1_0_02
Caption: Table S12
Genes (151): ABCC8, ABTB3, ADGRV1, ADIG, AGTR1, AOX1, APOA1, AQP4, ARHGAP24, ASXL3, ATP2C2, AVPR1A, BEX1, BMP8A, CA4, CAPSL, CATSPERZ, CD36, CDH16, CDON, CHRNA4, CIB4, CLCNKA, CLCNKB, CNTFR, CNTN5, COL23A1, COL25A1, COL9A3, CRABP1, CRIPTO, CUX2, CWH43, CYP17A1, DGKI, DIO1, DIO2, DIRAS2, DLG2, DNAAF1, DPP6, EBF4, EDN3, ELAPOR1, ELMO1, ENTREP2, ETNPPL, FABP4, FAM163A, FAM167A, FER1L6, FHL1, FLRT1, FOXA2, FOXJ1, FOXP2, GABRB3, GATA5, GLDC, GNA14, GPM6A, GRIK4, GRIN2C, HAP1, HGD, HLF, HOGA1, HS6ST3, IGFBPL1, IP6K3, IPCEF1, IQGAP2, IRS4, IRX6, ITPR1, IYD, KATNAL2, KCNAB1, KCNJ13, KCNK16, KCNK2, KCTD8, KHDRBS2, KIF19, KIF1A, KIT, KY, LGI3, LINGO2, LRP1B, LRP2, MAPK4, MATN2, MIOX, MMEL1, MPPED2, MRO, MT1F, MT1G, MT1H, MT1M, NALF2, NAT16, NCAM1, NEB, NOL4, NWD1, OCA2, OGDHL, OTOS, PKHD1L1, PKNOX2, PLA2R1, PLEKHD1, PPARGC1A, PRIMA1, PTPRQ, PWWP3B, PYGM, RYR2, SELENOV, SEMA3D, SERTM1, SFTPC, SH2D6, SLC14A2, SLC26A4, SLC26A7, SLC29A4, SLC4A4, SLC5A5, SLC5A8, SLITRK5, SOD3, SORBS2, SOSTDC1, SPX, SRARP, STXBP5L, TBX22, TCEAL2, TDRD9, TFCP2L1, TFF3, TPO, TRPM3, WDR72, WNT4, WSCD2, ZMAT4, ZNF536

Column: mmc12.xlsx-G2_Negative-Names_of_the_transcripts_with_Gi2_-0_02
Caption: Table S12
Genes (491): ABCA6, ABCA9, ABCD2, ACKR1, ADAM19, ADAM22, ADAM23, ADAMDEC1, ADH1B, ADRA2A, AIM2, ALDH1L2, ALPK2, ANK2, ANKRD29, ANKRD44, AOAH, AOX1, APBB1IP, APOD, AQP3, ARHGAP30, ARHGAP9, ARL4C, ART4, ASB2, AVPR1A, B3GALT2, B3GALT5, B4GALNT2, BATF, BCL11B, BCL2A1, BEND4, BHLHE22, BICC1, BIN2, BIRC3, BLK, BMP8A, BMPR1B, BRINP3, BTK, BTLA, C16orf54, C1QTNF7, C1R, C1S, C2, C6, C6orf141, C7, CACNA2D1, CADM3, CALHM6, CAMK4, CAPN6, CARD11, CARMIL2, CASS4, CCL19, CCL2, CCL21, CCL22, CCL4, CCL4L2, CCL5, CCN4, CCN5, CCR2, CCR4, CCR5, CCR7, CD163L1, CD180, CD19, CD1B, CD1C, CD1E, CD2, CD200R1, CD226, CD247, CD28, CD37, CD38, CD3D, CD3E, CD3G, CD40LG, CD48, CD5, CD53, CD6, CD69, CD7, CD79A, CD80, CD84, CD8A, CD8B, CDH11, CDH16, CDHR1, CHRDL1, CIITA, CILP, CLEC10A, CLEC17A, CLMP, CLSTN2, CNR2, CNTN1, CNTN5, COL10A1, COL11A1, COL17A1, COLEC12, CP, CPXM1, CPXM2, CR1, CR2, CRTAM, CSF2RB, CST7, CSTA, CTLA4, CTSE, CUX2, CWH43, CXCL10, CXCL11, CXCL12, CXCL13, CXCL9, CXCR5, CXCR6, CYTIP, DACT2, DAPP1, DCANP1, DCLK1, DCN, DES, DGKI, DIO3, DOCK2, DPP6, DPT, DTHD1, EFEMP1, ELAPOR1, EOMES, EPHA3, EPHA5, EVI2A, EVI2B, EXOC3L4, F10, F5, FAM180A, FAM180B, FASLG, FBLN1, FCER2, FCGR2B, FCMR, FCRL1, FCRL2, FCRL3, FCRL5, FCRLA, FER1L6, FGD2, FGL2, FIBIN, FLNC, FLT3, FMO1, FMO2, FOXP3, FPR3, FREM1, FST, FXYD1, FYB1, GAS1, GBP5, GBP6, GCSAM, GDF10, GFI1, GFPT2, GFRA1, GLI1, GP1BA, GPC3, GPR171, GPR174, GPR18, GPRIN3, GRAP2, GREM1, GSTM5, GZMA, GZMB, GZMK, GZMM, HAND2, HAS2, HECW1, HGF, HHIPL2, HLA-DOA, HLA-DOB, HLA-DQA1, HLA-DQA2, HS3ST3A1, HSD11B1, HTR3A, ICOS, IDO1, IDO2, IFNG, IGF1, IGFBPL1, IGSF10, IKZF1, IL10, IL12B, IL12RB1, IL16, IL21R, IL2RA, IL2RB, IL2RG, IL33, IL6, IL6R, IL7R, IPCEF1, IRF4, IRF8, ITGA4, ITGA8, ITGAL, ITGBL1, ITK, JAKMIP1, JAKMIP2, JCHAIN, JSRP1, KCNA3, KCND2, KIAA1755, KIF19, KIF21B, KLHL4, KLHL6, KLK1, KLK2, KLK4, KLRB1, KLRD1, KLRK1, KRT5, L1CAM, LAG3, LAMA2, LAX1, LCK, LCP1, LGALS2, LILRA4, LIPC, LRFN5, LRP1B, LRRC15, LRRN4CL, LSAMP, LSP1, LTA, LTB, LTF, LUM, LY9, LYVE1, LYZ, MAN1A1, MAPK4, MASP1, MEI1, MEOX1, MFAP4, MFAP5, MME, MMP12, MMP7, MMRN1, MRO, MS4A1, MSC, MUC16, MYBPC2, MYOC, NAV3, NCF1, NCKAP1L, NCR3, NDNF, NFATC2, NIBAN3, NNMT, NOD2, NOL4, NR4A3, NTS, NUGGC, NWD1, OCA2, OGN, OMD, OSR1, OSR2, P2RX1, P2RY10, PAK3, PAPSS2, PARP15, PCOLCE2, PDCD1, PDCD1LG2, PDE3B, PDGFRA, PDPN, PI16, PID1, PIK3CG, PKHD1L1, PLA2G2A, PLA2G2D, PLA2R1, PLEK, PNOC, PODN, POU2AF1, POU2F2, PRDM8, PRELP, PRIMA1, PRKCB, PROM1, PROX1, PRRX1, PSTPIP1, PTAFR, PTGDS, PTGER2, PTGFR, PTGIS, PTPN22, PTPN7, PTPRC, PYHIN1, RARRES1, RASGRP1, RASL11B, RASSF6, RASSF9, RELN, RGS1, RGS13, RGS2, RHOH, ROR2, RSPO3, RTN1, RUFY4, RUNX3, RYR2, SAMD3, SAMSN1, SASH3, SCARA5, SCIMP, SCML4, SELE, SEMA3C, SEMA3D, SERPINA3, SERPINA5, SERPINF1, SERTM1, SFRP2, SFRP4, SGCD, SH2D1A, SH2D2A, SHISAL1, SIRPG, SIT1, SLA2, SLAMF1, SLAMF6, SLAMF7, SLAMF8, SLC1A7, SLC2A5, SLC5A5, SLC5A8, SLCO5A1, SLFN12L, SLITRK5, SMOC2, SNX20, SOX5, SP140, SPIB, SPN, SPON1, SRARP, SRPX, ST8SIA1, STAB2, STAP1, STEAP1, SUCNR1, SV2B, SVEP1, TAGAP, TARP, TASL, TBX21, TCL1A, TESPA1, TFEC, TFF3, TFPI2, THBS2, THEMIS, TIFAB, TIGIT, TIMD4, TLR10, TLR6, TLR8, TMEM119, TMEM132C, TMEM156, TNF, TNFAIP3, TNFRSF13B, TNFRSF13C, TNFRSF17, TNFRSF9, TNFSF11, TNFSF13B, TNFSF8, TNNT3, TOX, TPO, TRAF3IP3, TRAT1, TREML2, TSHZ2, TSPAN11, TSPAN8, TUBB2B, TXLNB, UBASH3A, UBD, UPK3A, VAV1, VCAM1, VCAN, VGLL3, VIT, VNN2, VPREB3, WDFY4, WNT11, WSCD2, XCL1, XPNPEP2, ZAP70, ZBP1, ZMAT4, ZNF385B, ZNF80, ZNF831

Column: mmc12.xlsx-G2_Positive-Names_of_the_transcripts_with_Gi2_0_01
Caption: Table S12
Genes (354): ABCC11, ABCC3, ABCG4, ABHD14A, ACY1, ADAMTS9, ADCY8, ADM, ADORA1, ADRA1B, ADRA2C, AGPAT2, AGR2, AK1, ALK, APLN, ARHGAP36, ARMCX3, ASPHD1, ASPNAT, B3GAT1, B3GNT7, B3GNT8, BAIAP3, BBC3, BBLN, BICDL2, BIRC7, BNIPL, C10orf67, C1QL1, C1QL4, C1QTNF12, C1orf115, C2orf81, C8A, C9orf50, CA11, CA12, CA7, CAMK2B, CAMK2N1, CAMK2N2, CARNS1, CASKIN1, CBARP, CC2D2B, CCDC154, CCDC85B, CCND1, CCND2, CCNP, CD164L2, CD320, CD63, CDH13, CDH2, CDH3, CDH4, CDT1, CELF4, CIART, CITED1, CLDN2, CLDN9, CNFN, COL13A1, COX4I2, COXFA4L2, CRABP2, CSMD1, CTSB, CTSH, CTXN1, CYP2W1, CYSRT1, DACH2, DAPK2, DBP, DCST2, DCSTAMP, DEGS2, DGAT2, DGCR6, DHDH, DHRS2, DHRS3, DIPK1B, DIRAS3, DLG4, DMBX1, DNASE1L2, DOK7, DPP4, DUOX2, DUOXA2, E2F1, ECI1, ECM1, EMILIN3, ENTPD1, ENTPD2, ENTPD8, EPHA10, EPHB3, EPOR, ESM1, ESPN, ETNK2, ETV4, ETV5, FAM171A2, FAM178B, FAM43A, FATE1, FAXC, FBLL1, FBN3, FDX2, FIBCD1, FJX1, FOLH1, GABRB2, GABRD, GABRG3, GADD45GIP1, GALE, GARIN5A, GDF15, GGCT, GGT6, GJA4, GJB3, GLOD5, GLRB, GLS2, GLT1D1, GNAS, GOLGA8A, GOLGA8B, GOLT1A, GPT, GPX4, GRB7, GRM4, H1-2, H2AC18, HAGHL, HAPLN1, HCFC1R1, HCN4, HES4, HES6, HEY2, HHATL, HIGD1B, HMGA2, HPCAL4, HPN, HSD17B1, HSD17B14, ICAM5, IER5L, IGDCC3, IGF2BP2, IGFALS, IGSF1, IL36RN, INF2, ISYNA1, ITPKA, KCNJ11, KCNK15, KCP, KISS1R, KLC3, KLHDC8A, KLK10, KLK11, KLK12, KLK13, KLK5, KLK6, KLK7, KNDC1, KRT15, KRT27, LAD1, LCN10, LCN12, LCN6, LIPH, LKAAEAR1, LONRF2, LPAR5, LRP4, LRRC75A, LRRK2, MACROD1, MAG, MANEAL, MESP1, METRN, MLXIPL, MROH6, MSI1, MTCL3, MUC21, MZT2A, NAB2, NANOS3, NAPRT, NCMAP, NECTIN4, NGEF, NICOL1, NINJ1, NMB, NMU, NOD1, NPAS1, NPC2, NPDC1, NPW, NR1D1, NR2F6, NRGN, NRN1L, NRSN1, NT5C1A, OIT3, OLAH, PALM, PBX3, PC, PCDHA1, PCGF2, PCSK1N, PCSK2, PDE4C, PEMT, PERM1, PHLDA2, PHLDA3, PIWIL1, PLA2G12B, PLAG1, PLCD3, PLD3, PLEKHN1, PLXNA4, PNMT, PNPLA5, PPP1R1B, PRELID3A, PROS1, PRPH, PRR15, PRSS1, PRSS50, PRTN3, PSG1, QPCT, RAPGEF3, RASD2, RBFOX1, RCOR2, RDH5, REN, RGL3, RHBDD2, RHPN1, RIMBP2, RIPPLY3, RNF208, RPS28, RTL4, RTN4R, RXRG, RYR1, S100A1, S100A13, S100A5, S100A6, SCEL, SCG5, SCGB3A1, SCN1B, SDC4, SEMA3F, SERGEF, SERINC2, SEZ6L2, SHISA6, SLC24A5, SLC26A8, SLC30A3, SLC34A3, SLC35F3, SLC5A2, SLC67A1, SLC9A5, SLCO4C1, SLIT1, SPACA6, SPACDR, SRCIN1, SRRM3, ST3GAL5, STRA6, STXBP6, SV2A, SYCE1L, SYCE3, SYNC, SYNDIG1L, SYT12, SYTL1, SYTL5, TAFA2, TAFA5, TCF15, TENM1, TESC, TGFA, THRSP, TIMP1, TINCR, TLCD1, TM7SF2, TMEM132D, TMEM141, TMEM184A, TMEM215, TMPRSS4, TMPRSS6, TMT1B, TNFRSF12A, TPD52L1, TRIM54, TRIM7, TRPC5, TSTD1, TUSC3, TYRO3, UBE2QL1, UBTD1, UCN, UQCC2, VWA5B2, ZCCHC12, ZNF560, ZNF883, ZNHIT2

Column: mmc12.xlsx-G3_Negative-Names_of_the_transcripts_with_Gi3_-0_015
Caption: Table S12
Genes (418): ACER2, ACTBL2, ADAM10, ADAMTS15, ADAMTSL3, ADAT1, ADCY8, AKAP10, ALDH6A1, APOOL, AR, ARFGEF3, ARHGAP42, ARHGEF38, ARL5B, ASAH2B, ASH1L, ASXL2, ATE1, ATF2, AVL9, B3GNT3, B4GALNT3, BAG4, BARD1, BICC1, BICD1, BNC1, BRCA2, BROX, BRWD3, BTBD8, BTC, C2CD4A, CACNA2D1, CARNMT1, CASTOR2, CBLN4, CBX6, CCDC158, CCDC186, CCNI, CCNT1, CD274, CDC14C, CDKL5, CEACAM6, CEP97, CERS6, CLCN3, CLDN16, CLGN, CLOCK, CNKSR2, COL8A1, CPEB1, CREBRF, CRLF2, CSNK2A3, CSRNP3, CTTNBP2, CXADR, CYSLTR2, DAAM1, DCHS2, DCSTAMP, DDI2, DDR2, DDX21, DENND1B, DENND2C, DEPDC1B, DGKH, DHX33, DMBX1, DNAJC6, DOCK9, DPP8, DPY19L3, DSG2, DSP, EDIL3, EGFR, EHF, EIF3C, ELFN2, ELK3, EPC1, EPPK1, ERCC6L2, ERN1, ETV3, EXOC6B, EYA3, FAM114A1, FAM161B, FAM168A, FAM217B, FAM86B2, FHIP1A, FLG, FMN1, FN1, FNIP2, FOXP2, FRAS1, FRMD3, FRMPD2, FRRS1, GABRB2, GALNT5, GAN, GAS2L3, GATC, GCNT4, GLUD2, GMCL1, GNA11, GOLIM4, GPATCH11, GPHRB, GPLD1, GPR157, GPR27, GPR75, GREB1L, GTF2A1, GTF2H3, GTF2I, GTF3C4, HACD2, HCAR1, HFE, HIP1, HIPK3, HOMER1, HSPA4L, IDE, IKZF3, IL1RAP, IL33R, IL6ST, INHBA, IPMK, ITGA2, ITGA8, ITGA9, ITGB3, ITGB8, ITPR3, KBTBD7, KCNQ3, KIAA1958, KIF13A, KIF27, KIRREL1, KLHDC10, KLHL11, KLHL23, KLHL27, KLK7, KNL1, KRABD2, LATS1, LCOR, LEPROT, LIMS1, LIPH, LMBRD2, LMTK2, LNPEP, LONRF2, MACC1, MACF1, MAML2, MAN1A2, MAN2A1, MAP3K13, MAP3K2, MAP3K9, MAPK8, MAST4, MBNL3, MDN1, MED12L, MEGF9, MFHAS1, MGAT5, MICAL2, MIGA1, MINDY2, MMP16, MOSPD2, MPZL3, MRGPRE, MYO3B, MYO9A, MYOCD, MYSM1, N4BP2, NACC2, NALCN, NBEAL1, NBPF10, NBPF14, NBPF15, NBPF9, NCOA2, NCR3LG1, NDC1, NECTIN3, NETO1, NEU3, NFATC2, NFIC, NHLRC2, NHSL2, NIPAL1, NIPAL2, NLN, NOS1AP, NOTCH2, NR2C2, OCLN, OSMR, P2RY1, PAFAH1B2, PALM2AKAP2, PARD3B, PCDHA12, PCDHA13, PCDHAC1, PCDHAC2, PCDHGA10, PCDHGA11, PCDHGA12, PCDHGA2, PCDHGA3, PCDHGA4, PCDHGA5, PCDHGA6, PCDHGA7, PCDHGA9, PCDHGB1, PCDHGB2, PCDHGB3, PCDHGB4, PCDHGB5, PCDHGB6, PCDHGB7, PDE1C, PDE3A, PDE5A, PDP2, PDPR, PDZD8, PIK3CA, PKP2, PLS1, PLXNC1, PNPLA5, POMK, PPM1L, PPP4R2, PPTC7, PREX2, PRKAR2A, PRKG1, PROX1, PRR11, PSG1, PSG8, PTPN14, PTPRG, PXK, PYGO1, RAB19, RAB27B, RAD54L2, RALGAPA2, RAPGEF6, RASA2, RASEF, RASSF3, RBBP5, RBL1, RC3H2, RCAN3, REL, REST, RGP1, RGPD3, RGPD5, RIF1, RIMS2, RNF168, RNF169, ROCK2, ROR1, RPS6KA6, RRAGC, RSPRY1, SACK1B, SACK1G, SBNO1, SCEL, SEMA3E, SERINC5, SERTAD4, SESN3, SFMBT2, SGMS2, SHPRH, SKIC3, SKIL, SLC25A40, SLC27A6, SLC30A1, SLC30A4, SLC30A6, SLC34A2, SLC9A7, SLFN5, SLIT2, SLX4IP, SMAD9, SNURF, SNX12, SNX29, SOCS7, SOWAHB, SPATA13, SPATA6, SPRING1, ST6GALNAC5, STAG1, STK32A, STRN, STT3B, SUCNR1, SYDE2, SYNJ2, SYT12, SYT14, SYTL5, TAF13, TAF1L, TAOK1, TCAF1, TCP11L2, TGFBRAP1, THSD7A, TM9SF2, TMED7-TICAM2, TMPRSS4, TNFRSF10A, TNFSF15, TNIK, TOR1AIP2, TRIM44, TRIM56, TRIO, TRPC5, TSPAN5, TTBK2, TTC39B, TXLNG, UBXN7, UEVLD, UGCG, UGT8, UHMK1, ULBP3, UNC5C, USP12, USP51, WDR31, WNK1, WNK3, YIPF6, YY2, ZBED3, ZBTB10, ZBTB26, ZBTB37, ZC3HAV1L, ZDHHC20, ZDHHC21, ZKSCAN1, ZKSCAN8, ZNF221, ZNF28, ZNF281, ZNF354C, ZNF366, ZNF426, ZNF430, ZNF432, ZNF462, ZNF486, ZNF573, ZNF585B, ZNF619, ZNF641, ZNF678, ZNF689, ZNF699, ZNF704, ZNF714, ZNF718, ZNF727, ZNF791, ZNF81, ZNF813, ZNF827, ZNF829, ZNF98, ZSCAN23

Column: mmc12.xlsx-G3_Positive-Names_of_the_transcripts_with_Gi3_0_015
Caption: Table S12
Genes (399): ACAP1, ADORA2A, AIF1, AIM2, ANTKMT, ANXA2R, APOA1, APOC1, APOC2, APOE, ARHGAP15, ARHGAP4, ARHGAP9, ARMH1, ASB2, ASCL2, ASIC3, ATP5F1D, AURKB, BATF, BFSP2, BIK, BIRC5, BLK, BRICD5, BRSK1, BST2, C1QA, C1QB, C8G, CABP1, CACNA1A, CALHM6, CAPN12, CAPSL, CARD16, CARMIL2, CAVIN3, CCDC154, CCDC167, CCDC28B, CCDC85B, CCDC88B, CCL19, CCL21, CCL25, CCL3, CCL3L1, CCL4, CCL4L2, CCL5, CD19, CD2, CD247, CD27, CD37, CD3D, CD3E, CD48, CD52, CD6, CD7, CD72, CD79A, CD79B, CD8B, CEACAM21, CEBPA, CERKL, CETP, CFAP73, CFD, CFP, CIMAP1B, CIROZ, CLCNKA, CLDN5, CLEC11A, CLEC3B, CLMB, CLVS1, CNTFR, COL11A2, COL9A3, COLEC11, COMTD1, CORO1A, CORT, COX4I2, COX7A1, COXFA4L2, CPNE5, CPNE7, CPXM1, CR2, CRIP1, CRIP3, CRYGS, CST7, CTLA4, CTRC, CTRL, CTSW, CXCL11, CXCL13, CXCL9, CXCR3, CXCR5, CYBA, CYP2D6, CYTH4, DACT2, DEF6, DERL3, DIO1, DNLZ, DOK3, DPEP1, DPM3, DPT, DRC12, DRD4, DUSP26, EBF4, ECM1, EFCC1, EGFL7, EGFL8, ENO3, ETV2, EVA1B, EXOC3L4, F10, FAM167B, FAM3D, FCER2, FCGR1A, FCRL2, FCRL3, FCRL5, FCRLA, FGF11, FITM1, FKBP11, FKBP2, FOXJ1, FOXS1, FUT7, FXYD1, FXYD7, GADD45GIP1, GDPD3, GGTLC2, GHRL, GLI4, GMFG, GPSM3, GRAP, GRIN2C, GSDMB, GYPC, GZMA, GZMB, GZMH, GZMK, GZMM, H1-2, H2AC20, H4C11, HAGHL, HAMP, HCST, HLA-DOB, HLX, HOXB7, HP, HSD17B3, HSF4, HSPB1, IDO1, IFI27, IFI27L2, IL2RG, IL32, IL4I1, INAFM1, INKA1, ISG15, ITIH4, IZUMO4, JCHAIN, JSRP1, KCNK12, KCNK16, KCNK17, KIF19, KLF2, KLKB1, KLRK1, KRT27, LAG3, LAT, LCK, LDLRAD2, LGALS2, LGALS9C, LIMD2, LIME1, LKAAEAR1, LRRTM1, LST1, LTA, LTB, LTC4S, LTF, LY9, LYL1, MAGED4, MAP1LC3A, MAP4K1, MATK, MCRIP2, MEF2B, MEI1, MESP1, METRN, MIA, MIOX, MMP9, MRPL41, MS4A1, MSC, MSI1, MT1E, MT1F, MT1G, MT1H, MT1M, MT3, MTLN, MUSTN1, MXD3, MYL4, MYO18A, NAT16, NCF1, NCF4, NCR3, NDUFA3, NIBAN3, NICOL1, NKG7, NME3, NME8, NPFF, NPIPB3, NTN5, NUGGC, OLFM2, OTOA, OTOS, OXER1, P2RX1, P2RY11, PARVG, PAXX, PBX4, PCOLCE, PCP2, PCSK1N, PDCD1, PDE6G, PGAM2, PGF, PGGHG, PIF1, PKNOX2, PLA2G2D, PLAC9, PLEKHO1, PNOC, POMC, POU2AF1, POU2F2, POU3F1, PPP1R14A, PRR7, PRRT4, PRRX2, PRSS50, PSMB10, PSTPIP1, PTGDS, PTGIR, PTH1R, PTPN7, PTPRCAP, PVALB, PYCARD, PYGM, RAB37, RARRES2, RASAL3, RASGRP2, RASL10A, RBP5, REM1, REX1BD, RGS13, RGS9, ROBO3, ROMO1, RPS28, RRAD, RSPH6A, RUFY4, S1PR4, SCGB2A1, SCGB3A1, SCNN1D, SCT, SDF2L1, SELENOV, SERPINF2, SFTPA1, SFTPC, SH2D1A, SH2D2A, SHISAL2A, SIRPG, SIT1, SKAP1, SLAMF7, SLC2A6, SLC5A5, SOCS1, SOD3, SOX18, SPAG4, SPIB, SPNS3, STAP1, SULT1A2, SYCE1L, SYNC, TBC1D10C, TBX21, TCAP, TCF15, TCL1A, TFF3, TIPE2, TMEM156, TMEM160, TMEM176A, TMEM74B, TNFRSF13B, TNFRSF17, TNFRSF18, TNFRSF25, TNFRSF4, TNFRSF6B, TNFSF12-TNFSF13, TNNC2, TNNI2, TPM2, TPO, TPPP3, TRAF3IP3, TRAPPC5, TRIM54, TRIM74, TRPM2, TSGA10IP, TTC16, TYMP, TYROBP, UBASH3A, UBD, UCN, VAMP5, VMO1, VPREB3, WAS, WFDC2, WNT10B, WNT11, WNT4, WNT6, WSCD2, XCL2, ZAP70, ZBP1, ZGLP1, ZMAT4, ZNF296, ZNF683, ZNHIT2, ZSCAN1

Column: mmc12.xlsx-G4_Negative-Names_of_the_transcripts_with_Gi4_-0_02
Caption: Table S12
Genes (65): ATP1A3, BBOX1, C1QL2, C2CD4A, CAMP, CD79A, CEACAM1, CKMT1A, CKMT1B, CLGN, COXFA4L3, CST4, CXCL13, DEFB1, DEPDC1B, DIRAS1, DMBX1, DMRT1, ENPP1, FA2H, FBXO32, FRMD5, FTH1, FUT9, GATA5, GCNT3, GDF15, GLB1L3, GPR61, HCN2, HHATL, HLA-DRB5, HTR3A, IL1RN, IRF4, JCHAIN, KLK1, KLK15, KLK2, KLK4, LCN2, MB, MLPH, MT3, NCAM1, NPFFR2, NUPR1, OGDHL, PDE11A, PGBD5, PKD1L2, PLAAT1, PSG8, RENBP, RRAGD, SERTM1, SFTA2, SLC1A1, SLC30A2, SLC6A14, SLCO4C1, ST3GAL4, TMEM233, TNFRSF17, TRIB3

Column: mmc12.xlsx-G4_Positive-Names_of_the_transcripts_with_Gi4_0_02
Caption: Table S12
Genes (341): ABCA8, ABCC11, ADAMTS9, ADCY5, ADH1B, ADTRP, AGER, AGR2, AMIGO2, ANGPT1, APOC1, APOE, AQP5, AQP6, AR, ARC, ARHGAP36, ASPNAT, ASXL3, ATP1B2, BAIAP3, BCHE, BDNF, BMP4, BMPER, BMX, BNC2, BOC, BRSK1, BTBD19, C1QL1, C1QTNF7, C20orf203, CA4, CA7, CABCOCO1, CACNA1I, CACNA2D2, CAPN3, CAPN6, CATSPERT, CC2D2B, CCDC154, CCDC181, CCL21, CDH2, CDH3, CDO1, CEMIP, CFAP65, CHRDL1, CHRNA4, CIMAP1C, CLDN10, CLDN6, CNMD, CNTFR, CNTN3, COL11A2, COL13A1, COL27A1, COL28A1, COL7A1, COMP, CP, CPT1C, CPXM1, CRACR2A, CRHR2, CRLF1, CSDC2, CST6, CXCL14, CYP2C8, CYP2W1, CYS1, CYSLTR2, DACH2, DCAF12L1, DIRAS3, DLEC1, DLGAP2, DMBT1, DMD, DNAH6, DNAH9, DNASE1L2, DPP10, DPT, DSCAML1, DUOX2, DZIP1, ECM1, ECRG4, EDN3, EGR3, ELFN2, EMID1, ENTPD2, ENTREP2, EPHB6, ESPN, ESPNL, F5, FAIM2, FBN3, FGF20, FGFBP1, FGFR3, FIGNL2, FOSB, FOXA2, FOXI2, FOXJ1, FRMD3, FXYD1, GABRE, GABRG3, GALNT16, GALNT17, GALNT9, GAP43, GCK, GDF10, GDF6, GFRA2, GJB3, GJB4, GJC2, GLDN, GLI2, GLP1R, GNB3, GPC3, GPR158, GPR173, GPR62, GREB1, GRIA3, GRM4, HAS2, HMGA2, HNF1B, HPCAL4, HS6ST2, HSD17B6, ICAM4, ICAM5, IFNE, IGDCC3, IGF2BP2, IGFBP5, IGFBP6, IGSF1, IGSF10, INAVA, INHBB, INMT, IQCN, IQSEC3, KCNAB1, KCNJ13, KCNK17, KCTD16, KHDRBS2, KIAA0408, KIF5A, KLK10, KLK11, KLK12, KLK6, KRT14, KRT17, LAMP5, LCN10, LCN6, LCN8, LGALS4, LGR6, LIX1, LMTK1, LOC728392, LRP4, LRRC4C, LRRC66, LRRK2, LRRN3, LRRTM1, MAG, MAGED4, MAGED4B, MAPK15, MDFI, MEGF11, MFAP2, MFAP4, MNMIP1, MSI1, MTCL3, MYL4, MYOC, MYRF, NALF2, NELL2, NGFR, NKPD1, NMB, NOG, NOL4, NOVA1, NOX5, NPAP1, NPR3, NPW, NRK, NTM, NTRK3, NUDT11, NYNRIN, OCA2, OGN, OLFM2, OPCML, PCDH20, PCDH7, PCDHB15, PCDHB5, PCDHB9, PCDHGA9, PCDHGB1, PCDHGC5, PCSK1N, PDGFRA, PDZRN4, PGGHG, PHEX, PHF21B, PI16, PIP5KL1, PIWIL1, PKNOX2, PLA2G10, PLA2G12B, PLAG1, PLEKHG4B, PLIN1, PLP1, PNMA8B, PNMT, PPP1R1B, PRMT8, PRR15, PRSS50, PTCH2, PTPRD, RAMP1, RASGRF1, RBFOX1, REC8, REEP1, RELN, RERGL, RET, RIMBP2, RSPH4A, RSPO1, RTL4, RTL9, RXRG, SCARA5, SCGB3A1, SCN2B, SCN3A, SCN4A, SCN5A, SCN7A, SCN8A, SCNN1G, SDK1, SEMA3D, SERHL2, SFTPA1, SFTPA2, SGIP1, SHISA6, SIGLEC6, SLC17A7, SLC26A8, SLC27A6, SLC30A3, SLC35F1, SLC35F3, SLC38A3, SLC6A1, SLC7A10, SLIT1, SLIT2, SLITRK6, SMOC1, SNCAIP, SORCS2, SPACDR, SPAG17, SPOCK1, STRA6, SVEP1, SYT12, SYT2, SYTL5, TAFA2, TAGLN3, TBX1, TBX22, TCERG1L, TDRD6, TEKT2, TENM1, TESC, TMEM100, TMEM130, TMEM132D, TMEM215, TMEM255A, TMEM59L, TP63, TRO, TRPC5, TSC22D1, TSPEAR, UNC5D, UNC80, UTS2R, VGF, VWA5B1, VWA5B2, WSCD2, XKRX, YJEFN3, ZCCHC12, ZNF521, ZNF560

Column: mmc12.xlsx-G5_Negative-Names_of_the_transcripts_with_Gi5_-0_02
Caption: Table S12
Genes (215): ABCC11, ABCC8, ADAM28, ADAMDEC1, ADAMTS9, ADGRB3, ADGRG5, ADORA3, AGAP2, AIM2, ANKRD22, AOAH, APBB1IP, ASPNAT, ATP1A3, ATP1B2, BUB1, BUB1B, C1QC, C3AR1, C5AR2, C8A, CA12, CALHM6, CC2D2B, CD180, CD19, CD27, CD3G, CD6, CD79A, CD79B, CD84, CDH2, CHRM3, CITED1, CKMT2, CLEC9A, CLSPN, CNTFR, COL13A1, COL9A1, CR2, CSMD1, CX3CR1, CXCL10, CXCL11, CXCL13, CXCL9, CYSLTR1, DAAM2, DCLK3, DERL3, DGAT2, DOCK10, DUOX2, EBF2, ECEL1, ECM1, EDA, EDIL3, EDN3, ELOVL2, ENPP3, EOMES, FAM171B, FAR2, FASLG, FCGR3A, FCRL1, FCRL2, FCRL3, FCRL5, FCRLA, FOLH1, FOXI2, FRMD3, FYB1, GABRB3, GABRD, GABRG1, GABRG3, GAPT, GBP4, GBP5, GIMAP2, GIPR, GJC1, GLT1D1, GPR141, GPR34, GPR65, GZMA, GZMK, HAPLN1, HCN2, HDAC9, HIGD1B, HMGA2, HPCAL4, HS6ST2, IGSF21, IKZF3, IL10RA, IRF4, KCNA3, KCNAB1, KCNJ10, KCNK17, KIAA0408, KLHDC8A, KLHL6, KRT27, LAX1, LILRB1, LIPH, LRP4, LRRC4, LRRK2, LY9, MED12L, MS4A1, MTCL3, MTSS1, MYO7A, NALF2, NCMAP, NFAM1, NKG7, NME8, NOVA1, NT5C1A, NTRK3, OIT3, P2RX7, P2RY12, PARP15, PASK, PBX3, PCSK2, PDCD1, PDE7B, PDE8B, PHEX, PIEZO2, PIK3CG, PIWIL1, PLA2G12B, PLA2G2D, PLA2G3, PLP1, PLXNA4, PLXNC1, POU2AF1, POU3F1, PRKCB, PRR15, PTPRC, PYHIN1, QPRT, QRFPR, RAPGEF4, RASSF3, RGS5, RIMBP2, RPH3A, RTL4, RXRG, SCG5, SCN4A, SFTPA1, SFTPA2, SIGLEC10, SIGLEC8, SKAP1, SLAMF6, SLAMF7, SLC14A2, SLC1A3, SLC26A8, SLC2A5, SLC38A11, SLCO1C1, SLCO4C1, SLIT1, SMIM43, SRCIN1, SSTR3, ST3GAL6, STK32A, SV2A, TAFA2, TAGAP, TDO2, TENM1, TFEC, THRSP, TLR10, TLR7, TLR8, TMEM108, TMEM154, TMEM156, TMEM215, TMEM255A, TNFRSF17, TNFSF8, TRAPPC3L, TREM2, TRIM36, TRPC5, UGT3A2, VAV3, ZCCHC12, ZNF366

Column: mmc12.xlsx-G5_Positive-Names_of_the_transcripts_with_Gi5_0_02
Caption: Table S12
Genes (272): ADGRF4, ADGRL3, ADH1B, ADIRF, AGER, AGR3, ANXA3, AOX1, APOD, ARL14, ATF3, B3GALT2, B3GALT5, B3GNT3, B4GALNT2, BEND6, BMP2, BMPR1B, C19orf33, C7, CACNA1G, CACNG4, CADM2, CADM3, CAPN6, CAPS, CAV1, CAV2, CBLC, CCL21, CCN5, CD177, CDH16, CDH22, CDO1, CEACAM6, CES1, CFAP45, CFH, CFTR, CHRDL1, CILP, CLDN8, CMKLR2, CNMD, CNTN5, CNTN6, COBL, COL11A1, COL17A1, COL9A2, COLEC12, COMP, CP, CPAMD8, CPNE4, CPXM1, CPZ, CRABP1, CRLF1, CRYAB, CST2, CST4, CST5, CST6, CTHRC1, CTSE, CWH43, CXCL14, CXCL2, CXCL3, CYSRT1, DCN, DCSTAMP, DES, DMBX1, DPP6, DPT, DSC3, EDARADD, EFEMP1, ELANE, ELF3, ELFN2, EPHA5, EREG, EVA1A, F5, FAM180A, FAM180B, FBLN1, FBN2, FGF9, FGFBP1, FIBIN, FLNC, FOSB, FOXA2, FRAS1, FXYD1, FXYD3, GALNT9, GDF10, GFPT2, GFRA2, GJB6, GPC3, GRAMD2A, GRIK2, GRIP1, GRP, GSTM5, GULP1, HBA1, HCAR1, HECW1, HR, HTRA3, ID1, IGFN1, IGSF5, IGSF9, IL1R2, IL33R, IL6, ITGB8, ITGBL1, KCNK2, KCNMB2, KCTD16, KIAA1549L, KIF12, KLHL13, KLHL32, KLK1, KLK2, KLK4, KLK6, KLK7, KLRG2, KRT13, KRT17, KRT19, LAMA1, LIX1, LMX1B, LOX, LOXL4, LRRC15, LRRN3, LRRN4CL, LUM, LY6D, LY6G6C, MFAP4, MFAP5, MGAT3, MISP, MLIP, MLPH, MME, MMP23B, MMP7, MSLN, MUC1, MUC16, MUC4, MYOC, NALCN, NBL1, NCCRP1, NETO1, NMU, NR4A3, NRK, NYAP2, OCA2, OGN, OMD, OSR1, PALM3, PCDH9, PCOLCE2, PDGFRA, PGAP4, PHACTR3, PHYHD1, PI16, PKHD1L1, PLEKHG4B, PODN, PODNL1, PPBP, PPP1R1A, PROM1, PRSS12, PTGIS, PTPRU, RARRES2, RBP1, RELN, ROR2, RRAD, S100A10, S100A2, SACK1A, SCARA3, SCARA5, SCNN1A, SEMA3B, SEMA3C, SEMA3D, SERPINA3, SERPINB2, SERPIND1, SFRP2, SFRP4, SFTPB, SGCD, SHISA3, SLC19A3, SLC27A6, SLC35F4, SLC43A3, SLC4A11, SLC5A5, SLC6A3, SLITRK5, SLPI, SMOC1, SNAI1, SPIRE2, SPON1, SRARP, SRRM4, ST6GALNAC5, STEAP1, SULT2B1, SYT7, SYT8, TACSTD2, TENM4, TFF3, TGM1, TH, TLL2, TM4SF1, TMEM139, TMEM59L, TMPRSS13, TMPRSS2, TMPRSS4, TMPRSS6, TNFSF9, TNNT3, TNS4, TRIM29, TSPAN1, TSPAN8, UPK2, UPK3A, UPK3BL1, UTS2R, VAT1L, VGLL1, VGLL3, VIT, VTCN1, VWCE, WNT11, WNT7A, XDH

Column: mmc12.xlsx-G6_Negative-Names_of_the_transcripts_with_Gi6_-0_02
Caption: Table S12
Genes (320): ACAN, ACTG2, ADAM12, ADAMTS12, ADAMTS14, ADAMTS16, ADAMTS2, ADAMTS4, ADAMTS7, ADGRD1, ADGRF4, ADGRL3, ADORA2B, AGR2, ALDH1A3, ANXA8, ANXA8L1, APBA2, APCDD1L, APLN, APLP1, ARHGAP36, ARSL, ARX, ASIC1, ASPN, ASTN1, ATP10B, AZU1, BAMBI, BCHE, BGN, BRSK1, CA12, CA2, CABYR, CAMK2N2, CCN4, CD177, CD70, CDA, CDH13, CDH6, CDKN1A, CDKN2A, CDKN2B, CDR2L, CEACAM6, CEMIP, CHRM3, CHST6, CILP, CLCA2, CLMB, CNMD, CNR1, CNTNAP2, COL11A1, COL12A1, COL17A1, COL1A1, COL1A2, COL21A1, COL3A1, COL4A1, COL4A2, COL5A1, COL5A2, COL5A3, COL6A1, COL6A3, COMP, CPNE4, CREB3L1, CSMD2, CSPG4, CST1, CST2, CST5, CTHRC1, CTNND2, CXCL5, CYP24A1, CYP26A1, DACH2, DCLK3, DEFB1, DHRS2, DIO1, DKK1, DPP10, DUSP10, ECM1, EDIL3, EEF1A2, EFHD1, EFNB3, EGFL6, ELFN1, ENPP3, ERICH5, ESM1, F2R, F2RL2, F5, FAM171B, FAT1, FAT2, FBN1, FGF12, FHOD3, FJX1, FOLH1, FOSL1, FOXA1, FOXC1, FRMPD2, FSTL4, FUT3, FUT9, FXYD3, GABRD, GALNT13, GALNT5, GATA5, GPC6, GPR37, GPR87, GPRIN1, GREB1, GRHL3, GRIK2, GRIK3, GSDMC, HAPLN1, HCN2, HDAC9, HMCN1, HS6ST2, IGFBP3, IGSF1, INA, INHBA, IRX5, IRX6, ITGA11, IVL, JPH2, JPH3, KANK4, KIAA1549L, KIF1A, KLHDC8A, KLHL13, KRT14, KRT16, KRT17, KRT27, KRT5, KRT6A, KRT78, LAMA3, LAMA4, LAMC3, LGR5, LOXL2, LPL, LRATD1, LRRC4, LRRN1, LRRTM1, LTBP1, LY6D, LZTS1, MAGED4, MAGED4B, MAGEL2, MAP1B, MATN3, MCAM, MCC, MCEMP1, MDFI, MEIS3, MME, MMP1, MMP10, MMP11, MN1, MOCOS, MSI1, MT1G, MTCL1, MUC4, MYOM3, NALF1, NAPSA, NCAM1, NEFL, NETO1, NID1, NKAIN4, NMNAT2, NOX4, NPR3, NPTX2, NRK, NRXN3, NTF3, NTM, NXPH4, NYAP2, OPCML, PAX9, PCDH20, PCDH8, PCP4L1, PCSK1N, PCSK2, PCSK9, PCYT1B, PDZD2, PIEZO2, PLA2G10, PLAT, PLEKHS1, PLK2, PLPP4, PMAIP1, PNMA2, POSTN, PPBP, PPP1R3C, PPP2R2C, PRLR, PRMT8, PRND, PRRT4, PRSS12, PRSS35, PTCHD4, PTH1R, PXDN, PYCR1, QRFPR, RAB27B, RASSF10, RETN, RHOBTB1, SAA1, SAA2, SACK1A, SATB2, SBSN, SCHIP1, SCUBE2, SEMA3D, SEMA6B, SERPINB2, SERPINB5, SERPINE1, SEZ6L2, SFRP1, SFTPA1, SFTPA2, SH3TC2, SIX2, SLC15A1, SLC16A9, SLC24A3, SLC52A1, SLC5A1, SLC6A1, SLC6A17, SLC6A20, SLIT1, SMOC1, SOX11, SPATA18, SPOCK3, SRPX2, ST8SIA2, SUSD5, SVOPL, TAFA5, TBX15, TCIM, TCN1, TENM2, TFPI2, THBS1, TLL2, TMC7, TMEM132A, TMEM26, TMEM45A, TMEM59L, TNFAIP6, TNN, TNNT1, TNS4, TREM1, TRIM36, TRPV4, TSPAN18, TUBB2B, UGT3A2, ULBP1, UPK2, VCAN, VGLL1, VSNL1, VSTM2L, VTCN1, WNT4, WNT7A, XDH, ZMAT4, ZNF469, ZPLD1

Column: mmc12.xlsx-G6_Positive-Names_of_the_transcripts_with_Gi6_0_02
Caption: Table S12
Genes (162): ADAMDEC1, ADGRG5, ADH1B, ADTRP, ARMCX3, BNC1, BNIPL, BTLA, C6, C7, CA4, CACNA1I, CARMIL2, CBLC, CCKBR, CCL19, CCL21, CCL5, CCR2, CD19, CD2, CD22, CD3D, CD3E, CD3G, CD40LG, CD7, CD79A, CDH22, CFB, CHI3L1, CHIT1, CHODL, CHRNA4, CITED1, CLDN2, COL23A1, CRABP1, CRYGN, CST6, CTTNBP2, CXCL17, CXCL9, CXCR6, CYP1B1, CYP4B1, DCSTAMP, DDX25, DUSP2, ECRG4, EDN3, ENTPD2, FAM3B, FASLG, FBXL16, FCRL5, FCRLA, FGF9, GATM, GFRA4, GJB4, GLP1R, GPM6A, GRM4, GZMA, GZMH, GZMK, GZMM, HSD17B14, HSPA12A, IGFBP5, IGFN1, INMT, ITGB8, ITK, JCHAIN, KCNJ13, KCNJ5, KIAA0408, KLK10, KLK12, KLK5, KLK7, KLRB1, KLRK1, KRT83, LCN10, LCN6, LCN8, LIX1, LY9, MEI1, MLXIPL, MS4A1, MYH7B, MYOC, NELL2, NGFR, NPW, NUDT11, OR4D10, PALM3, PATL2, PCP4, PDLIM4, PDZRN4, PHF21B, PHYHD1, PLA2G2D, PLEKHA4, PNMA3, PNPLA5, POU2AF1, POU2AF3, PPP4R4, PRSS1, PSG8, PTGDS, RAMP1, RARRES2, RASGEF1A, RDH5, RHOH, RSPO1, RSPO4, RTL4, SCML4, SCNN1B, SCNN1G, SEMA3E, SH2D5, SIT1, SLA2, SLAMF1, SLAMF6, SLAMF7, SLC27A6, SLC30A3, SLC34A2, SLC6A13, SNAP25, SOWAHA, SULT1C2, SYT12, TACSTD2, TCF7, THEMIS, TNFRSF13B, TNFRSF17, TRPC5, UBASH3A, UBD, UGT2B11, WBP2NL, WDR72, WDR86, WNT10A, XCL1, XCL2, ZAP70, ZBP1, ZNF683

Column: mmc12.xlsx-G7_Negative-Names_of_the_transcripts_with_Gi7_-0_02
Caption: Table S12
Genes (158): ABCA13, ABCC8, ADAM28, ADGRD1, AGAP4, AGER, AGR2, AMY2B, APOBEC3A, ARHGAP36, ARX, ATP10B, ATRNL1, AVIL, B4GALNT2, BMPER, CAPN3, CARMIL2, CCDC154, CD19, CD27, CD38, CD70, CD79A, CEACAM6, CELF6, CFAP44, CNMD, CNTN6, COL17A1, COL19A1, COL27A1, CORO6, CP, CPAMD8, CTSE, CXCL13, CYP1A2, CYP24A1, CYP2D6, CYP2D7, CYP2W1, DACH2, DIO1, DLEC1, DLGAP3, DNAH11, DNAH5, DPP10, DPY19L2, DSCAML1, ENPP3, EVPLL, FAM153A, FCRL2, FCRL5, FGF17, FMO5, FOXQ1, FRMPD2, FXYD3, GARIN1A, GATA5, GBP6, GCGR, GK5, GLDC, GNB3, GNRH1, GOLGA6L10, GOLGA8A, GOLGA8B, GPC5, GPR173, GRIK2, GRIK3, GRM4, HFM1, HORMAD1, HSD17B3, HSD17B6, IGF2BP3, IGSF1, IL18R1, IL33R, IRAG2, JSRP1, KCNAB3, KCNK16, KIAA0319, KIF15, KLHL31, KLRG2, KRT27, KRT6A, KRT78, MMP12, MMP16, MUC16, MUC4, MYCL, MYO15B, MYO1G, NAPSA, NFKBIZ, NMNAT2, NPAP1, NRK, NTF4, NYAP2, OR13A1, PARP15, PCDH8, PCSK2, PDCD1, PDE4C, PGGHG, PKHD1L1, PLA2G2D, PLEKHH2, PRMT8, PRSS12, PRSS50, PVRIG, RANBP17, RTKN2, RTN4RL2, RUFY4, SACK1A, SACK1E, SEC31B, SFTPA1, SFTPA2, SGK2, SHISA6, SLC52A1, SLC6A14, SLC7A9, SLC9A3, SORCS1, SPMIP5, SRRM4, SVOPL, TMC3, TMPRSS13, TMPRSS2, TNFRSF17, TNS4, TRPV1, TSPEAR, TXK, UGT3A2, UNC13C, UNC5D, UPK3B, UTS2R, WDR97, YJEFN3
